Paper: PMC5803615
Source: Rummagene, which extracts columns of genes from supplementary tables. Genes are given as human symbols even where the study used another organism, and not in the table's order.

Column: JCSM-9-60.nxml--Gene
Caption: two down‐regulated DASGs (FNDC1 and CNNM3) were validated (Figure 1 and Tables 2A and **2B**)  Densitometry analysis for DASGsIFRD1KCNQ5DEPDC1FNDC1CNNM3UBA3
Genes (6): IFRD1, UBA3, CNNM3, DEPDC1, KCNQ5, FNDC1

Column: JCSM-9-60-s002.xlsx-Sheet1-Unnamed_2; JCSM-9-60-s002.xlsx-Sheet2-Gene_Symbol
Caption: of which 772 DASGs were up‐regulated (Table S1 ), and 150 were down‐regulated (Table **S2**)  Supplementary information: Table S2: List of down‐regulated DASGs identified at 1.4 FC, p < 0.05  Click here for additional data file
Genes (150): ZNF649, FHOD1, CWC15, ARHGEF7, ABCC1, ST8SIA5, C1orf105, INPP4B, TNFRSF9, PITPNM2, MYLK4, ENDOD1, TAF9, TRIM67, FHAD1, GNG13, PHF21A, GARIN5B, TTC34, KIF5A, TRIM65, USB1, PARP2, INPP1, SPART, TRAF3IP3, GULP1, NKIRAS1, BRWD1, IQSEC2, VASH2, DCAF8, RAB1B, SYNGR4, SIPA1, HP1BP3, MED25, SEMA5B, COL18A1, INPP5K, UBA3, H4C3, TEX14, SPDYE2, WASHC3, FBXL8, SH2B2, CCP110, OLFML2A, SACK1A, RPP38, FAM53A, ABLIM1, CIDEB, TTK, PKM, CSTF1, CACNA2D3, ADAP1, STK32C, PQBP1, CCDC169, GRHL3, PUSL1, NPB, RHOD, GRK6, PTPRS, KATNIP, CCDC73, ERVFRD-1, HTR3D, EDA2R, DPYD, RUNX1T1, GLB1L, DLGAP3, ABCB6, CBY3, DCTD, FGF17, CA14, IDI1, LEKR1, SKIC3, MYL6B, GLUL, GOLM1, CNNM3, POGK, DNPEP, MUC1, VWA7, NDN, ZMYM2, APOL4, ADAM32, GABRP, LIG3, PUS7L, CACNA1C, TBC1D5, HEATR5A, DYNC1LI1, RAP1GAP2, MTO1, DDRGK1, PILRB, THAP9, MUC4, ATRNL1, CLCF1, SEC62, CD164L2, XIAP, DHX16, COL20A1, WWC1, DLC1, PDCD4, RAB39A, LILRB2, THNSL2, UBXN11, XRCC5, KRTAP4-5, CCDC180, IL1RAPL2, MYL5, MAPK10, CAPN5, PLA2G15, SLC22A10, PAOX, MTA3, ZC2HC1B, KRTAP5-8, STK31, NF2, GABRB2, COX7B, SRFBP1, TMEM201, SIRAL2, PPDPFL, DNAJB1, RALGAPB, INPP5J, KRIT1, EML2

Column: JCSM-9-60-s001.xlsx-Sheet1-Unnamed_2
Caption: P < 0.05, 922 DASGs were identified, of which 772 DASGs were up‐regulated (Table **S1**)  Supplementary information Table S1: List of up‐regulated DASGs identified at 1.4 FC, p < 0.05  Click here for additional data file
Genes (761): GNAQ, CAND1, CLOCK, PLEKHH2, HOOK3, SPEF2, CCNYL1, SAT1, USP18, USP11, SFT2D3, GSAP, ATP11B, GPM6B, ZNG1F, MPP3, PDE4D, GPR18, FASTKD3, BLOC1S2, HNRNPH1, STAU2, TIMP4, CR1, SETX, SRP14, ALG13, KIAA1143, SVIP, USP16, BMPR2, MAP2K5, NEDD9, ZCCHC8, OPA1, FYTTD1, TUT4, TMEM131, FAM228B, OSER1, HNRNPA1, BDP1, VMA21, RBM34, CTBS, PALLD, XIAP, API5, FAR1, COX20, FANK1, DYNLT3, RIOK1, MTREX, KIF21A, DOCK5, GK, ALG10, XPOT, ASXL3, PPFIBP1, CD72, BTAF1, STAG1, RNF103, MIB1, SEL1L2, ETNK1, ORC3, CAMTA1, NOX4, EFR3A, DOCK11, CHM, ICA1L, SIM1, ARL13B, SAV1, UBE2B, ARRDC4, PSMD5, SLC11A2, KLHL9, CENPN, SLC30A5, EEA1, ILF3, ABCA5, NFYB, DSE, CCT3, PKHD1L1, LCP2, TLK1, TTC21B, ATP6V1C1, ARL6IP6, YEATS4, WDR49, RASSF8, RPF2, CPNE8, FLRT3, LRCH3, FUBP1, ANKRD12, NABP1, NUP205, RBFOX1, ZNF197, GTF2H2, DYNC2I1, ZNF12, GYG1, CYRIA, MYOZ2, FRA10AC1, FBXL5, RWDD1, RLF, IMMP1L, HPS5, LMBRD1, ITGB8, CBFA2T2, DDX60L, SIK1, SLFN11, PDLIM5, CHL1, SMC6, ADGRA3, TNPO1, TSLIG3B, GDA, TRA2A, SCYL1, ZUP1, SNRPE, PRLR, NUP93, U2SURP, SFT2D1, CYP20A1, TUT7, LRRC8B, ANXA5, TUBE1, RAB18, MCF2L2, CRTAC1, GNL3, MIA3, MORF4L2, CNTLN, ARL5A, KIDINS220, CHORDC1, SLF1, CDCA7, ADH1C, DNM1L, ZNF479, KCNQ5, FAM204A, DROSHA, CWC22, ATIC, FKTN, PIK3C2A, GPC3, PDS5A, VPS36, DENND4A, PBRM1, XPO6, ZNF836, AZIN1, CHRNA5, DNAJC10, VIRMA, ACACB, MTSS1, PLS3, LAMP2, PUS7L, WDR19, MITF, NR4A3, VPS45, BCAS2, RAF1, PBX3, LRRC40, ITPR2, PLD1, MFSD8, METTL15, ITGB3BP, ERP44, BNIP3L, EPS8, GRB14, FXR1, DYNC2H1, SSBP2, CAMK2D, ADGRG6, LRRC49, BBX, DDX60, HTT, MEF2C, GOLGA8J, TXNDC15, ZNF155, CTDSPL2, RIOX2, FST, OSBPL9, MEMO1, RIF1, CEP290, GMEB1, SRSF5, STK4, TUSC3, ETV5, SPART, INPP4A, IGF1, B4GALT4, FOCAD, RPS27L, CUL2, HS6ST2, PNO1, RAPGEF4, SEC24B, MRPS25, ZBTB10, AP4E1, MYOCD, COPS8, SNCA, CTNNAL1, PIMREG, FANCC, METTL18, MRS2, TRIP11, RPS6KB1, HERC4, LONRF3, XRCC6, MBNL3, RNASEH2B, TMEFF1, ATP11C, SYPL1, USP45, PDCD6IP, GNAI3, P2RY14, PYROXD1, COL19A1, SLC39A8, MDM2, PHLPP1, CHIC2, SORBS1, ATG10, FCHO2, UPK3B, SGK3, FBXO11, ZDHHC17, ANKRD1, TRPM7, SENP5, SLC38A9, FABP4, FMNL2, PGD, OLA1, CWF19L2, CWC27, TAF2, CDC37L1, PAIP1, IFT88, ZNF280C, CCN1, DLC1, RBM25, MTOR, TBK1, IVNS1ABP, ANKRD18A, ANKRD30A, MED21, AQR, STT3B, SLPI, STEAP2, ARID2, TOP2B, WDR74, RPGR, THAP5, TAOK1, CCDC82, PTPN12, PMP22, TMX1, KBTBD8, PDZD8, FRYL, PFN2, CREB5, RRAS2, NOC3L, TEP1, ABCA9, VPS26A, VPS26C, LUC7L3, FCGR2C, DYRK1A, ZFYVE16, TNKS, NUP188, TRPC6, GPC6, ABCA10, AUTS2, HEXB, FHIP2A, VPS54, TNKS2, TASOR2, SAA1, PEPD, UBAC2, ABCF1, APOD, ERO1A, SYNE1, CBFB, BMP3, AGPS, MEST, PAQR5, UBLCP1, CHD1, VASH2, ZFAND1, GDNF, BCL6, TSC22D2, RASGEF1B, IARS1, SCLT1, DST, CYRIB, TGFBR2, DDX50, SRSF3, SRSF12, RALGAPA2, RETREG1, GPATCH2, CYBB, BMAL1, NSA2, RTTN, LY75-CD302, PDK3, ADH1A, PHTF2, WBP4, MCFD2, CTNS, VPS53, UBR5, PPME1, NIPBL, PLA2G2A, UBA3, SH3GLB1, TRAPPC11, USO1, NCBP3, SREBF1, SORT1, UTP18, SRP54, ASB15, YWHAQ, IFRD1, RBFOX2, ZNF184, CNOT10, NPAT, FANCD2, AP1S2, RRS1, ALPK1, HDAC2, YWHAZ, ENOX2, ERI1, WASHC2C, SRSF4, THOC1, GPR183, ACTL6A, RAPGEF6, PLEKHA5, DNAJC18, EMB, THAP6, KMT2E, TRANK1, DCP1A, PIGX, ATP8B4, VPS37A, GDAP2, MS4A4A, ZNF143, NDEL1, MAN1A1, SPCS2, SPATA6L, SGCG, DDX21, SYNJ1, WHAMM, GPR137B, PAPOLA, PMS1, LPIN2, OSTF1, RIOK2, SFR1, PSMA3, TRRAP, ABCA1, ARHGEF35, CD47, PRP4K, SLMAP, CREB1, ADARB1, NCOR1, SMCHD1, ESCO1, HNRNPLL, ARID4B, PPP2CA, PPIL4, NASP, NCF2, TAF1, QKI, STRN, EFCAB13, DCP1B, PCNX4, EIF2S1, ZNF275, UTP15, SLC36A1, KRIT1, FER, JCHAIN, CPSF6, IHO1, GGPS1, XRN1, ODF2L, LTN1, MKLN1, BCLAF1, POLK, ABRA, NFX1, PREPL, ATAD2B, IDI1, DEGS1, HBS1L, TMEM263, IGF2R, RMP64, NAA20, RB1CC1, RNF146, PSMG1, KRR1, ROCK2, PRELID3B, CCNH, CALD1, CREBZF, PRPF38B, HUWE1, SAR1A, YTHDC2, BNIP2, CNOT9, USPL1, SBNO1, SSBP1, PTPRC, PTBP3, SRSF6, MAP3K7CL, DAB2, PICALM, ART3, CDC14B, ADAM10, CNKSR2, ESF1, ANKRD30B, TMTC3, LITAF, NUP160, LYN, NUS1, EFCAB7, IQGAP2, SDAD1, ENAH, USP8, GZF1, IL18, RUFY1, DAAM1, ANKRD36, CDV3, UBA6, TMEM267, HIF1A, BAZ1A, NOP58, UBE2A, B3GNT5, VPS13D, SYNE2, MGAT4A, DNAJC1, GPRC6A, MTHFD2L, ANKRD37, ACVR2A, GBP3, NUDT5, RANBP9, PDCD4, AP3B1, CRISP3, LRRFIP1, CFI, SLC39A9, SERPINB4, SMC3, RO60, CKLF, PDE8B, UFM1, PTK2, NAP1L1, ACAP2, VPS13C, ANGPTL1, NT5C2, ATP1B1, ATM, CBLB, NUDT21, SNN, ADH1B, UPF3B, AHR, DHX30, SLC35A3, SYNCRIP, PAXBP1, SMC4, SLC25A16, OCRL, TRPM6, ACACA, TPRG1, TRNT1, KIFAP3, GALNT15, METTL14, TMEM71, ANKRD18B, MTHFD2, ZC3H6, NPHP3, ZNF639, INPP5F, LATS2, MAP3K20, SDCCAG8, INPP4B, RNF138, THOC2, TPM3, ST13, UVRAG, AHI1, DNAJB9, AADAT, PCNX2, GTPBP8, FNDC3B, ADIPOR1, LYSMD4, LMO3, LRIG3, TIGAR, CSTF3, GLS, MCCC1, B3GLCT, CDKN2AIP, DYNLT1, SCOC, NEXN, KLHL34, CLDN1, SP100, HNRNPR, FYB1, ATG2B, TEFM, LYST, PIP4K2A, IFNAR2, NLGN1, GXYLT1, INTS2, KTN1, UBA5, CFAP44, SHPRH, AMPD1, CHD2, GCNT2, PTPMT1, COPS2, CD163, ACSS3, HPF1, LZTFL1, SPRY3, HSPA4L, CSTF1, SFRP1, MRC1, GIN1, PTPN3, AOAH, CFAP36, PSMA5, ELP2, MYCBP2, AP3S1, RPS25, SMC5, ZC3H8, ATP2B1, CHURC1, SLC9A6, FIGLA, NUP35, RUNX1T1, MAGOH, RSBN1L, TMCC1, KLF5, GCC2, ERLIN1, GART, LMTK2, DLG1, RABEP1, DIS3, KLHL8, ALPK3, UBE2G2, BBIP1, SLC38A4, RAB28, PIK3R1, HNMT, FBXW7, EDEM3, C2orf69, INTS7, TMEM165, ARID4A, LCP1, CRY1, ZC3H14, RPS6KA3, SRSF10, PTPRG, STK32A, NAA15, INTS8, ZSWIM7, BARD1, MALRD1, FARP2, WIPF3, TMF1, HSPA4, IL1RAPL1, PPM1B, PTPN2, TIA1, BCAP29, ABCA6, GPCPD1, L3MBTL4, SUPT20H, LEMD3, DUSP8, TPR, SLC9A9, TMED5, SAMHD1, LAMC1, TADA2A, RPL12, CCDC66, WDFY3, ZNF585B, EPRS1, MOSPD2, RBPJ, LIPT1, IKZF2, UBE4B, CXADR, SPP1, DEPDC1, SEC24A, JAK2, CFAP61, CSAD, ZEB2, PRDM10

Column: JCSM-9-60-s001.xlsx-Sheet5-ANKRD1
Genes (760): PDCD4, YWHAQ, BMPR2, CNTLN, ZNF155, GART, BNIP2, RRS1, GK, GDA, P2RY14, PTPN3, HNRNPA1, GCC2, SENP5, ITGB3BP, HNRNPR, TRIP11, DNAJC1, LMTK2, LY75-CD302, CYRIB, ICA1L, INPP5F, PDE4D, CHD2, KRIT1, USP11, LYN, NFYB, ZFAND1, NOC3L, STAU2, VMA21, API5, DNAJC18, NUP93, HTT, VPS13C, SLC36A1, ANKRD37, PCNX2, FAM228B, SMC5, NDEL1, ZNF197, ACAP2, PTBP3, FANK1, ESF1, CFAP36, CYBB, RAPGEF4, ART3, CKLF, SNCA, RLF, FBXO11, SCYL1, HBS1L, PNO1, PRELID3B, APOD, RANBP9, DENND4A, PPIL4, ATG10, PAQR5, RO60, HUWE1, NLGN1, INTS2, ATG2B, PYROXD1, ADGRA3, CD163, IVNS1ABP, MDM2, ACACA, INTS8, DNAJB9, MYOCD, CNOT9, LMBRD1, GTPBP8, HSPA4L, GNAQ, PIMREG, SLMAP, AZIN1, SCOC, TASOR2, CREB5, MBNL3, FAM204A, SAV1, KCNQ5, AP3B1, ZC3H14, TMX1, TNKS2, EFR3A, ZNF275, ARL5A, SYNE2, MYOZ2, LRRC8B, PPFIBP1, KRR1, MED21, GPCPD1, UTP15, PPME1, ANKRD30B, SLF1, MFSD8, OSER1, SFT2D1, SETX, LRRC40, MGAT4A, CHRNA5, PIP4K2A, HNRNPLL, TRNT1, LITAF, LRRC49, GOLGA8J, ZDHHC17, MCCC1, FUBP1, OSTF1, CAMTA1, ALPK1, L3MBTL4, FARP2, UBE2B, U2SURP, MAGOH, ABRA, DCP1A, OLA1, PEPD, LIPT1, BMAL1, COPS2, CHD1, GPR137B, ZNF143, BDP1, RIOK2, DAB2, ATP6V1C1, CDC14B, SNN, PAXBP1, ATAD2B, ARID2, PRDM10, TMCC1, YTHDC2, UBAC2, PHTF2, ZSWIM7, PHLPP1, PTK2, NAA20, SDCCAG8, TUT4, RABEP1, NT5C2, AGPS, SLC38A4, NUDT21, ACVR2A, EMB, DDX50, CCDC82, PRP4K, CHIC2, IFNAR2, ZFYVE16, AP3S1, RNF103, TEFM, VPS36, DCP1B, PDE8B, SMC3, ZBTB10, LCP1, HIF1A, RAPGEF6, RUFY1, STK4, TNPO1, XPO6, GZF1, DHX30, GDAP2, GPATCH2, HEXB, RSBN1L, RALGAPA2, ERO1A, SRSF12, SRSF10, MAP3K20, CFI, NUDT5, RNF146, TMEM267, ZC3H8, DYNC2H1, MTSS1, LAMC1, GPRC6A, ADH1C, NEXN, BCL6, RETREG1, CTNNAL1, ZNF479, MAP3K7CL, ARID4B, PRLR, PSMA3, FRYL, MAN1A1, PLEKHA5, ABCA9, TUSC3, PPM1B, CXADR, TPR, CENPN, STT3B, FBXL5, DEGS1, PREPL, SDAD1, TLK1, SEC24A, CNOT10, ACSS3, IHO1, SPART, NAA15, GTF2H2, CDC37L1, ATP8B4, BBX, VPS13D, ZNF585B, QKI, NASP, ABCF1, B4GALT4, THAP6, GPC6, NCF2, NFX1, MOSPD2, YWHAZ, SLC38A9, GNAI3, SVIP, FABP4, GPM6B, CCT3, ATM, ZC3H6, RBFOX1, OSBPL9, DSE, ZNF639, VPS53, B3GLCT, FYB1, ALG10, KLF5, CDV3, SREBF1, ANKRD18A, LATS2, LRCH3, GALNT15, TIA1, MKLN1, SLC9A6, GYG1, EPS8, KLHL9, ATP2B1, SLC25A16, AP1S2, ANKRD30A, SRP14, ZNF836, RAF1, TMEM263, SYPL1, BCAS2, ALG13, SEC24B, MEST, SIM1, SLFN11, CFAP61, STK32A, DYNC2I1, PLD1, EIF2S1, ADARB1, RUNX1T1, MALRD1, ZCCHC8, JCHAIN, LAMP2, RPGR, SLC9A9, GRB14, RNF138, SEL1L2, PGD, ITPR2, ADAM10, CSTF3, UBA6, PPP2CA, LMO3, ANGPTL1, ETNK1, UVRAG, SLPI, SRSF3, DDX21, MRS2, ERI1, CCDC66, CTDSPL2, TRPM7, FCHO2, GXYLT1, CNKSR2, GSAP, AP4E1, THAP5, NPHP3, NABP1, COX20, FKTN, NUP35, PDLIM5, LONRF3, TTC21B, ADIPOR1, SPP1, CWC22, NEDD9, KIDINS220, CREBZF, UPK3B, CD72, TADA2A, XRN1, NCOR1, EDEM3, RB1CC1, TRPC6, XRCC6, LPIN2, ETV5, CCNH, UBA5, CTNS, CHURC1, PBX3, PICALM, ADGRG6, ATIC, CBFB, CBFA2T2, PTPRC, TMEFF1, CSAD, MPP3, ZNF12, TMEM71, CLDN1, NAP1L1, RIF1, UBE4B, MTOR, AADAT, CWF19L2, ZNF184, SRP54, RBPJ, ALPK3, RASGEF1B, SYNCRIP, PFN2, RPL12, KLHL8, SH3GLB1, NUS1, DYRK1A, CCNYL1, KIF21A, COL19A1, CDKN2AIP, CRY1, TIGAR, ROCK2, TXNDC15, USP16, ATP11B, ANKRD18B, ASXL3, RPS6KA3, HDAC2, PLEKHH2, XIAP, DIS3, SFT2D3, TRANK1, SLC39A8, WDFY3, PLS3, SNRPE, ANKRD12, UPF3B, UBA3, DDX60, AHI1, PIK3C2A, WASHC2C, TRA2A, SERPINB4, XPOT, PMS1, ZUP1, ERP44, DROSHA, ARHGEF35, THOC1, WBP4, LYST, ODF2L, RPF2, RBFOX2, ITGB8, SFRP1, JAK2, BLOC1S2, CD47, RBM25, BARD1, IGF2R, GNL3, NIPBL, COPS8, MRPS25, SLC35A3, HSPA4, TAF2, MRC1, RIOK1, IFT88, LYSMD4, TAF1, TSLIG3B, MEMO1, PDCD6IP, TRPM6, HERC4, CRTAC1, HNMT, HPS5, NSA2, DYNLT3, GDNF, CEP290, SRSF6, ATP1B1, CBLB, SUPT20H, SAMHD1, DYNLT1, YEATS4, OPA1, CAMK2D, TIMP4, SGCG, ABCA10, PDZD8, OCRL, PDK3, CPSF6, ORC3, PBRM1, ATP11C, PLA2G2A, UBLCP1, AUTS2, TOP2B, EPRS1, TPM3, UFM1, FAR1, RWDD1, CRISP3, ARRDC4, NUP160, RAB18, MCFD2, RNASEH2B, CREB1, ANKRD36, FLRT3, VPS45, IQGAP2, FASTKD3, PIGX, VIRMA, ENAH, RPS6KB1, POLK, IDI1, SPRY3, GIN1, GCNT2, NUP205, LUC7L3, DOCK5, GPR183, USP45, SPEF2, TAOK1, PUS7L, ESCO1, LRRFIP1, BTAF1, SSBP2, STRN, MORF4L2, WDR19, FMNL2, CDCA7, PSMG1, ENOX2, NUP188, TMTC3, KLHL34, ASB15, ACTL6A, SRSF5, MTHFD2L, PTPN2, MITF, GMEB1, HNRNPH1, SBNO1, C2orf69, MAP2K5, CYP20A1, HS6ST2, CFAP44, EFCAB13, PTPRG, HPF1, LTN1, NOX4, MCF2L2, SORT1, PMP22, BBIP1, SHPRH, RRAS2, THOC2, CPNE8, MTHFD2, GLS, CUL2, BCAP29, VPS54, WDR49, AMPD1, ERLIN1, KTN1, AOAH, RASSF8, ARL6IP6, PTPMT1, SPCS2, BMP3, CTBS, NR4A3, MS4A4A, FYTTD1, FBXW7, CYRIA, SPATA6L, SGK3, TSC22D2, ST13, CR1, TNKS, ABCA6, SYNE1, PTPN12, UBE2G2, SORBS1, BNIP3L, DNM1L, MIA3, FIGLA, ABCA5, SAT1, UBR5, SMC4, RIOX2, GGPS1, DUSP8, BCLAF1, IL1RAPL1, SRSF4, KIFAP3, ZNF280C, USO1, UBE2A, UTP18, RAB28, NOP58, TMED5, ZEB2, INTS7, VPS26A, SFR1, FANCD2, EEA1, ELP2, RMP64, MEF2C, GPC3, SMC6, ANXA5, IGF1, PDS5A, SMCHD1, RBM34, TRRAP, RPS25, VPS37A, RTTN, TGFBR2, FST, FER, FANCC, FHIP2A, ADH1B, FNDC3B, ABCA1, KMT2E, ZNG1F, VASH2, METTL14, SCLT1, FXR1, MTREX, PRPF38B, B3GNT5, MIB1, INPP4A, SIK1, CHORDC1, CWC27, DEPDC1, SYNJ1, TEP1, ARL13B, SSBP1, DDX60L, SAA1, METTL15, ACACB, TPRG1, ILF3, DLG1, STAG1, CHM, PSMA5, USPL1, LCP2, VPS26C, AQR, FRA10AC1, ADH1A, METTL18, LZTFL1, TUT7, GPR18, PCNX4, SLC30A5, INPP4B, GBP3, CALD1, KBTBD8, TMF1, HOOK3, CAND1, MYCBP2, KIAA1143, IMMP1L, NPAT, NCBP3, LRIG3, LEMD3, TMEM131, SP100, WIPF3, PSMD5, BAZ1A, STEAP2, CHL1, TBK1, DAAM1, IFRD1, IKZF2, DST, PKHD1L1, FOCAD, TUBE1, USP18, EFCAB7, SLC11A2, SLC39A9, DOCK11, SAR1A, WHAMM, PALLD, ARID4A, USP8, CLOCK, CCN1, AHR, DLC1, IL18, TRAPPC11, CSTF1, PAPOLA, WDR74, IARS1, PIK3R1, TMEM165, FCGR2C, PAIP1, RPS27L, DNAJC10
